Paper: PMC9897912
Source: Rummagene, which extracts columns of genes from supplementary tables. Genes are given as human symbols even where the study used another organism, and not in the table's order.

Column: ECAM2023-7985459.nxml--Gene
Caption: results are shown in Figure 10, and the topology parameter analysis is shown in **Table 3**  Topology parameter analysis of protein interaction (top 30)TNFIL-6ALBAKT1INSTP53VEGFAIL1BPTGS2JUNEGFRCASP3MMP9PPARGFOSCXCL8ESR1NOS3CCL2IGF1CCND1ICAM1SIRT1MAPK8MMP2CATACEMAPK1
Genes (28): JUN ICAM1 FOS NOS3 MMP9 CCL2 INS CASP3 CCND1 MMP2 MAPK1 EGFR CAT PPARG MAPK8 CXCL8 TP53 IGF1 IL6 VEGFA ESR1 ALB PTGS2 TNF AKT1 IL1B ACE SIRT1
